Paper: PMC8287747
Gene lists read by software from the paper's tables and supplementary files (Rummagene). Names were converted to human gene symbols, whatever the organism studied; row order is not kept.

Column: 12917_2021_Article_2952.nxml--Genes
Caption: extraction kit following the manufacturer’s protocol. The concentration and purity (OD260/OD280 absorption ratio > **1**)  Primer sequences used for amplification of qPCRTLR4MyD88CCL2CCL20CXCL2CXCL8CXCL10GAPDH
Genes (7): CCL20, GAPDH, CXCL2, CXCL10, CXCL8, TLR4, CCL2
